Paper: PMC8261504 (part 183 of 183)
Source: Rummagene, which extracts columns of genes from supplementary tables. Genes are given as human symbols even where the study used another organism, and not in the table's order.

Column: ADVS-8-2101458-s012.xlsx-S_Table_11-Unnamed_1
Caption: the threshold to correlation coefficient |r| > 0.5 and p value > 0.05 (Table **S11**)  Supporting Table 11  Click here for additional data file
Genes (405): ABHD14B, ACAA1, ACTL6A, AGO2, ALDH1A2, ALDH2, ANLN, ANXA3, APH1B, APOBEC3B, ARHGAP11A, ARHGAP11B, ARHGEF39, ARL6IP5, ASF1B, ASPM, ASTN2, ATAD2, ATAD2B, ATAD5, AUNIP, AURKA, AURKB, BIRC5, BLM, BLVRB, BMP6, BORCS7, BRCA1, BRCA2, BRIP1, BUB1, BUB1B, C18orf54, CAD, CAPZB, CBX2, CBX7, CCDC127, CCDC18, CCNA2, CCNB1, CCNB2, CCNE1, CCNE2, CCNF, CCT5, CD59, CDC20, CDC25A, CDC25B, CDC25C, CDC37L1, CDC42EP4, CDC45, CDC6, CDC7, CDCA2, CDCA3, CDCA4, CDCA5, CDCA8, CDK1, CDKN3, CDT1, CENPA, CENPE, CENPF, CENPI, CENPK, CENPL, CENPM, CENPO, CENPU, CENPW, CEP55, CEP78, CGNL1, CHAF1B, CHEK2, CHRM1, CIP2A, CIT, CKAP2L, CKS1B, CKS2, CLCN2, CLN5, CLSPN, COPS7A, CPPED1, CPSF6, CRAMP1, CREB3, CSE1L, CYRIB, DCBLD2, DCLRE1B, DDIAS, DEPDC1B, DERL2, DHRS7B, DIAPH3, DLGAP5, DNA2, DNAJC9, DNMT1, DNMT3B, DONSON, DSCC1, DSN1, DTL, E2F1, E2F2, E2F3, E2F8, ECT2, EME1, EML2, ERCC6L, ERP29, ESCO2, ESPL1, EXO1, EZH2, FAAH2, FAM107A, FANCA, FANCB, FANCD2, FANCG, FANCI, FBXO43, FBXO5, FEN1, FIGNL1, FIRRM, FOXM1, FUCA1, FXYD3, GABARAPL1, GABPB1, GAS2L3, GEN1, GINS1, GINS4, GPC2, GPR108, GPS2, GTF3C2, GTSE1, H2AZ1, HACD1, HASPIN, HELLS, HHAT, HJURP, HLF, HM13, HMGB2, HMGB3, HMMR, HMOX1, HNMT, HROB, IDNK, INCENP, INTS8, IQGAP3, ISCU, ITM2B, ITPK1, JARID2, JRK, KDM5B, KIAA1549, KIF11, KIF14, KIF15, KIF18A, KIF18B, KIF20A, KIF23, KIF24, KIF2C, KIF4A, KIF4B, KIFC1, KLHDC8B, KLK3, KMT5B, KNL1, KNOP1, KNTC1, KPNA2, LARP6, LBR, LHPP, LIG1, LIN9, LITAF, LMNB1, LMNB2, LRR1, MAD2L1, MAGI2, MAML1, MANBAL, MAP1LC3B, MAP4K4, MAP7D1, MASTL, MCM10, MCM2, MCM3, MCM4, MCM6, MCM7, MED11, MELK, MESD, MEX3A, MKI67, MND1, MOB3A, MPPED2, MTBP, MTFR2, MYBL2, MYO19, NANS, NBL1, NCAPD2, NCAPG, NCAPG2, NCAPH, NDC80, NEIL3, NEK2, NGRN, NSD1, NSD2, NSUN2, NUDT7, NUF2, NUP62, NUSAP1, OIP5, ORC1, ORC6, OTUD6B, PARM1, PARPBP, PARVA, PAXIP1, PBK, PBXIP1, PCLAF, PCNA, PHYHD1, PIF1, PIMREG, PINK1, PKMYT1, PLCH1, PLEK2, PLK4, POC1A, POLA2, POLD1, POLE2, POLQ, POLR3GL, POP1, PPP1R7, PRC1, PRR11, PSRC1, PTPRN2, PTTG1, PUS7, RACGAP1, RAD21, RAD51, RAD51AP1, RAD54B, RAD54L, RBP7, RCBTB2, RCC2, RDH11, RDM1, REEP5, RFC4, RFC5, RIC3, RMDN2, RMI2, RNASE4, RNASEH2A, RNF180, RNF185, RNF44, RRAGA, RRM1, RRM2, RUMY1, RUMY2, RUMY4, SASS6, SCAMP2, SCML2, SELENOS, SETDB1, SGO1, SGO2, SH3BGRL, SH3RF2, SHCBP1, SKA1, SKA3, SKP2, SLC22A17, SLC48A1, SLC5A6, SLC7A8, SMC2, SMC4, SOX4, SPAG5, SPC24, SPC25, SPDL1, SPOP, SQLE, SRD5A2, SRPK1, STAT6, STIL, STMN1, SUN1, TACC3, TARS1, TCEAL3, TCF19, TDP1, TEDC2, TENT4A, TET3, TEX264, TICRR, TIMELESS, TK1, TMEM14C, TMEM179B, TMEM220, TMEM242, TMEM35A, TMEM59, TMEM98, TMEM9B, TMPO, TNK1, TONSL, TOP2A, TPX2, TRAIP, TRIM59, TRIP13, TROAP, TSC22D3, TSPAN31, TTF2, TUBA1B, TXNDC15, TXNRD1, TYMS, UBE2C, UBE2T, UHRF1, UNG, VAMP2, WBP2, WDHD1, WDR12, WDR76, WFS1, XRCC2, YEATS2, ZBED4, ZBTB35, ZBTB4, ZFP62, ZFP69B, ZFYVE21, ZNF124, ZNF253, ZNF320, ZNF367, ZNF385A, ZNF618, ZNF695, ZNF841, ZWILCH, ZWINT

Column: ADVS-8-2101458-s009.xlsx-S_Table_5_TCGA-Unnamed_6; ADVS-8-2101458-s009.xlsx-S_Table_5_TCGA-Unnamed_17
Caption: GSs. Here we named these genes as PCa progression hallmark genes (Figure 1B, Table **S5**)  Supporting Table 5  Click here for additional data file
Genes (384): ACOX2, ACSS1, ACTA2, ACTG2, ACTMAP, ADAMTS5, ADAT2, ADCY5, ADRA1A, AHNAK2, AKAP19, AKT1S1, ALKBH2, ANGPT1, ANKRD13B, ANKZF1, ANO5, ANO6, ANXA6, AOX1, APOBEC3C, ARHGAP20, ARHGDIA, ARHGEF26, ARPC5L, ARVCF, ASB2, ASPA, ATAD3A, ATP2B4, AXIN1, B3GALT2, B3GALT6, BAX, BCL2L12, BDH1, BHMT2, BMERB1, BYSL, C12orf75, C3orf70, CACFD1, CACHD1, CALD1, CARM1, CAV1, CAV2, CAVIN1, CBX4, CCDC40, CCDC69, CCDC8, CFL2, CGREF1, CHRDL1, CLIP3, CLIP4, CLMB, CNN1, COL17A1, COL4A6, COLGALT1, CPED1, CPLX1, CSK, CSRP1, CTU1, CXCR2, CYP4B1, CYTH2, DAAM2, DAZAP1, DBNDD1, DBNDD2, DDX54, DENND1A, DENND2B, DHRS11, DMD, DNAJB5, DND1, DNMT3A, DNPH1, DPH2, DPYSL3, DRC11, DUOX1, DVL1, DXO, DYRK1B, EDNRA, EEF1E1, EEFSEC, EFEMP1, EFEMP2, EFNB1, EHD2, EIF3B, ENTR1, EPHA10, ETNK2, EVL, FAAP100, FAM107A, FAM50A, FAM89B, FARSB, FAT3, FAXDC2, FBRSL1, FBXO46, FERMT2, FEZ1, FLNA, FLNC, FRMD6, GAR1, GATA3, GATM, GCOM1, GDI1, GJA1, GNAL, GNAZ, GNL2, GPI, GPR87, GPRC5B, GRAMD1A, GSC, GSTM4, GTPBP3, HFE, HGH1, HIF3A, HNRNPAB, HOMER3, HOXD13, HPCAL1, HPN, HSPB8, ICA1, ID4, IGSF1, INPPL1, IPO4, IRAG1, ITGB3, ITPRIPL1, JAZF1, JPH4, KANK2, KAT2A, KCNAB1, KCNB1, KCNJ8, KCNMA1, KCNMB1, KCNMB3, KIAA1614, KIF9, KRT23, KRT5, KY, L3MBTL4, LETM1, LGR6, LMO3, LMOD1, LONRF3, LPAR1, LPCAT1, LRFN1, LRP1B, LRRC45, LRRC56, LURAP1, MAL, MAMDC2, MAMLD1, MAN2B1, MAP1A, MARCKSL1, MAST2, MAZ, MCC, MEIS1, MEIS2, METAP1D, METTL1, MEX3D, MON1A, MPP2, MRPL41, MRPS25, MSH5, MSI1, MSRB3, MXRA7, MYH11, MYLK, MYOCD, MYOF, NAA60, NCAM1, NCDN, NCLN, NCS1, NECAB1, NEXN, NFKB2, NKAPL, NLE1, NME1, NOC2L, NOP16, NOP56, NPRL3, NR2F6, NSUN5, NT5E, NYNRIN, OGFR, P3H1, PAK3, PAK5, PALLD, PARVB, PCDH7, PCED1A, PCGF3, PCP4L1, PCSK6, PDAP1, PDCD2L, PDCD5, PDXP, PDZRN4, PGAP4, PGF, PGM5, PGR, PHETA1, PKN1, PKP3, PLBD1, PLEKHA2, PLK1, PLP2, PLPPR2, PMM2, PMPCA, POLD2, POLR2H, PPAN, PPARGC1A, PPM1G, PPP1R12B, PPP1R3C, PRICKLE2, PRKCB, PRKG1, PSMG4, PUS1, PWP2, PYCR1, QSOX2, QTRT1, RAB11FIP3, RAB3D, RAB9B, RADX, RANBP17, RASL12, RBFOX3, RBMS3, RBPMS, REPIN1, RGN, RGS7BP, RHBDL3, RND2, RND3, ROR2, RPP40, RPUSD1, RRP1, RRP12, RRP9, RSAD1, RTN4RL2, S100A14, SAMD10, SAMD12, SBK1, SCARA3, SCN2B, SCRIB, SEC23A, SEMA3A, SEMA6D, SFXN4, SLC16A5, SLC19A1, SLC25A22, SLC25A33, SLC25A45, SLC26A6, SLC27A4, SLC39A3, SLC47A1, SLC4A5, SLC8A1, SLCO3A1, SLMAP, SMARCA4, SMOC1, SNAPC4, SNCG, SNRNP70, SNRPA, SNRPF, SORBS1, SOX12, SPON1, SRD5A2, SRM, ST6GALNAC2, STAC, STK32C, STOX2, SVIL, SYNM, SYNPO2, TCF7L1, TELO2, TIMP3, TINAGL1, TLCD1, TMEM108, TMEM120B, TMEM161A, TMEM184A, TMEM200B, TMEM201, TMEM250, TMEM35A, TMEM37, TMLHE, TNIP2, TNK2, TNS1, TOMM40, TOR2A, TP63, TPM1, TRIM11, TRIM36, TRMT1, TRMT2A, TRPM4, TSLP, TSPAN18, TSPAN2, TXN, UBALD1, UBXN10, ULK3, UQCC6, USF2, VARS1, VAV2, VCL, VWA5A, YPEL1, ZBTB17, ZMIZ2, ZMYND19, ZNF516, ZNF579, ZNF598, ZNF668, ZNF74, ZSCAN2

Column: ADVS-8-2101458-s011.xlsx-S_Table_12-Unnamed_5
Caption: with DNMT3a and Plk1 identified by IPA upstream causal analysis are listed in Table **S12**  Supporting Table 12  Click here for additional data file
Genes (13): AR, DNMT3A, ESR1, ESR2, EZH2, H2AC25, H2BC26, KLK3, MCM2, MKI67, PLK1, SPDL1, TP53

Column: ADVS-8-2101458-s011.xlsx-S_Table_12-Unnamed_12
Caption: with DNMT3a and Plk1 identified by IPA upstream causal analysis are listed in Table **S12**  Supporting Table 12  Click here for additional data file
Genes (11): AR, DNMT3A, ESR1, ESR2, EZH2, H2AC25, H2BC26, MCM2, MKI67, PLK1, TP53
